Paper: PMC3324507
Gene lists read by software from the paper's tables and supplementary files (Rummagene). Names were converted to human gene symbols, whatever the organism studied; row order is not kept.

Column: pone.0034414.s008.docx-0-Target_gene
Caption: **Table S4**  Primers used for quantitative reverse transcription-PCR. Primers were used for validation of the mRNA expression levels of the genes defined in Table 1.(DOCX)  Click here for additional data file
Genes (16): ABL2, AKT1, AR, CIT, IGF1R, MAPKAPK5, MAST3, PLK2, PRKACG, PSMC1, RABGAP1, STRADA, STRN3, TSSK2, TTK, VEGFA

Column: pone.0034414.s006.docx-0-shRNA_target_gene
Caption: **Table S2**  Probes depleted in bicalutamide-treated PC3 cells. The number of microarray probes that had a log2 value ≤−0.58 (probes scored) in the PC3 cells. Bic, bicalutamide; Veh, vehicle(DOCX)  Click here for additional data file
Genes (19): ATR, CAMKK1, CDK12, CSNK2A2, CXCL8, HDAC4, IL16, MAP2K5, NECTIN1, PAK3, PMS2, PSMA3, PSMC2, PSMD7, PTPRR, PTPRT, SLC8A1, SYK, YES1
